Gene lists read by software from the paper's tables and supplementary files (Rummagene). Names were converted to human gene symbols, whatever the organism studied; row order is not kept.

Genes (5): CPSF4 AR URI1 LIPH SLC17A5
Column: pa9-14-56.nxml-Table_1-Rhinitis_symbol

Paper: PMC11142760
